Paper: PMC8474405 (part 6 of 11)
Gene lists read by software from the paper's tables and supplementary files (Rummagene). Names were converted to human gene symbols, whatever the organism studied; row order is not kept.

Column: mmc4.xlsx-T4-Gene_refGene
Caption: Patient SCLC 1 Annotated Mutations by Sample
Genes (947): CORIN, VIPAS39, TRPV5, ECM2, ANKRD36C, GAL3ST3, DYNC1I1, THOP1, CACNA1E, KMT5C, OPRM1, BCR, SDK2, RP1, CEP43, AKT1S1, CARM1, TTBK2, RALGAPA2, RLF, RGN, CST9, GSTA2, ABLIM2, KIF26A, F9, CAPN15, LIPM, FOXR2, PCDHB3, COL6A5, IL1RAPL1, APOB, EDA2R, HEPHL1, DNAJB6, ZNF541, AHNAK, ABTB1, LRPPRC, PDCD4, OR1C1, OPRPN, CHIC2, UNC79, NFASC, NEUROD4, GPC5, MAGEC1, PKD1L2, ZFYVE28, KIF21B, SIM2, CPS1, PABPC3, SEC14L2, KIFAP3, TIMCC, PCDHGA3, PCDHB15, ZNF341, ADCY3, DCANP1, ZMYND8, LGR5, DNAAF11, CACNA1H, OTOGL, OR5M8, FLRT2, MTMR1, DNAH8, NLRP2, PLOD1, EXT2, ZNF785, NOS1, PPARD, CNGA1, GLT6D1, NEB, AHNAK2, BRINP3, MOCS1, GUCA1C, GYG2, PBOV1, ZIC2, LRRC4, CSMD3, HTR3A, LTBP4, ZDBF2, EGFLAM, TASL, HSPH1, USH2A, SLCO2B1, CATSPER1, ABCA13, OR4D10, KIAA1755, TRDMT1, SLC24A4, GPATCH2, ARMC8, BPIFB4, L1CAM, ZNF382, SPATA2L, CGREF1, TRH, SAMHD1, KCNH5, TTC7A, TARS1, BNC2, TRAM1, TAC3, ZMYND11, ANKRD60, CIT, RIMS4, SSTR1, DENND2A, FOXN4, OR4A15, CD19, CRYGB, DOP1B, ZFR2, TMEM200A, SLC46A3, MED12L, MRGPRE, GTF2IRD1, KDM4D, INSL3, PLXNA4, TOX2, SUPT6H, OR13C8, LYNX1, SPIN2B, HIVEP2, PTPRO, NUTM2B, GOLGA6L2, DSC3, SLC7A3, EMILIN2, KIRREL2, HSP90B1, HDAC6, ARMC6, MS4A4A, SIMC1, KALRN, PRB3, PTK6, DEFB118, PXDNL, DEFB131A, DACT2, TCF4, TRIM10, PDK1, TFPT, PCDHA4, PKHD1, EMD, HOXB8, SLC9A6, TEX15, MAGI1, FCRLA, KY, DYNC1H1, GLS, FSIP2, UBXN7, MYOZ2, SART1, KSR1, MASTL, WDR13, STAG2, BHLHE41, NKX6-1, NPAP1, ACAD11, PRR12, FAM133A, TOX3, SAMD9, SALL3, MAGED1, ITIH6, DAAM1, SLC4A4, PCDHB4, SPATA31D1, WDR27, SLC35D3, SGSM2, DNMT3A, TPBGL, FBXO40, SENP1, ST6GAL1, GRIK3, GPRC5C, NLRP5, MPO, LMO7, SHROOM4, SYMPK, PRKD1, CDH9, PKD1L3, ARHGAP42, ILRUN, CSH1, DCAF8L1, ATP6V1G3, ERC1, KIRREL3, RNASET2, SSBP2, CYP11B2, SRD5A3, ARHGAP40, KIAA0825, DNAH14, COL21A1, C6, MOG, NPC1L1, H4C12, ZNF470, FRMPD1, FARS2, CMYA5, CFAP61, IGSF3, SPTA1, RPS6KA4, VEPH1, MTCL3, AQR, DMGDH, FAM186A, TTN, TCEAL6, EMSY, ADGRV1, TNN, MAGI2, RPSA, SIRPG, PSG8, DDX28, PPP1R1A, SLC39A8, GAREM2, SLC8A3, PEG10, DAGLA, GOLGA8H, NPIPB9, ATP13A1, PHLDB3, ARHGAP32, BRCA2, ZNF521, XIAP, STK33, SPEF2, ZNF347, MAP3K7CL, DYSF, OR1G1, TCN1, LINGO2, SYNE3, LRRK2, MACROH2A1, FLNC, SPATA16, IFI30, RP1L1, ZNF516, UGT2A3, NLRP6, SNX10, FUNDC2, OR6Q1, RIPPLY2, ASNS, TRO, SUSD3, CXCL5, EFCAB8, TSPAN12, TNIK, MYBPC3, CSMD1, FLNA, MAST3, EEF1A1, ADAMTS19, PDGFD, NDUFS2, TMEM255A, DDX11, PANX1, PKHD1L1, SLC2A3, OSMR, LOXHD1, CNBD2, ZPLD1, NRAP, PAM, CDH16, SLC16A12, GDAP2, ARHGAP36, TRMT2B, COL4A5, ANKRD6, GPR55, SMPD4, CHERP, HPS3, ADGRF1, LHCGR, ST6GALNAC5, ZNF331, DMD, TOP3B, NECTIN1, FCGR2A, B3GALT5, HGFAC, SUV39H1, TPSG1, NLRP8, CHRNG, SLC6A19, DGKG, VASH2, FGF6, FBXO42, NHSL2, TLR7, TRPM2, HOXB1, TEKTIP1, SALL1, MCF2, INTS6L, POP1, PDE8B, HCRTR1, OR14C36, ADCY4, ASB18, MAGEH1, LEP, RNF212B, MYH8, NETO1, SIRPB2, TENT4A, ZNF317, METTL13, TYW1B, STAT1, TSGA10, TRIM2, NXPE4, HCN1, LRFN5, ANKK1, FBLN2, SLC23A2, NTRK2, FLT3, AKR1C4, NPY5R, IGSF21, ARHGAP18, SCN1A, PREX1, NLRP3, F13A1, DPEP3, SPATA33, TECRL, GNAO1, NT5C1A, CDH19, OPRD1, LHX6, ADGRD1, DCAF8, HSP90AA1, SLCO5A1, PARPBP, SIGLEC5, ADAM18, KAT6A, DIPK1C, KMT2E, DCAF4L2, GPRC6A, SNTG2, NRXN3, WT1, FNDC5, FBXO5, OPCML, PAPPA2, PRSS23, TAAR2, R3HDML, TMEM215, F13B, CD99L2, TTK, NEFM, WLS, NEXMIF, FLG, CCDC47, PCDH12, CD7, FGGY, SEMA4C, SPATA31A6, GIMAP4, ADI1, GABRE, ZBTB20, M1AP, SPATA18, TTLL11, CDK5RAP1, KAZN, RAB4B, MAGI3, PTGER3, STK10, SORBS1, APLNR, MEFV, SPATA22, ARHGEF9, YAF2, CES1, ATP8B4, MDGA2, SLC32A1, EPHA7, HAND2, ASPNAT, GLP2R, LYLDT1, CACNA1F, PCDHB10, PCDHA6, UBE2D1, CCDC136, PDE4A, ATL2, MED12, CDH23, MUC17, HYDIN, TAF1, GDA, ANO7, ACTN1, CSPG4, PTPRZ1, KRTAP23-1, OR2M7, IWS1, MAGEE2, ME1, FRG2, PRDM14, TWNK, SLC30A5, NAGK, ACIN1, TMEM132D, ZFPM2, AAK1, AGRN, CHST10, SEC16B, OTOF, KHDC1, PNMA2, KIAA1549L, FGD1, PRRX1, MEX3C, FGB, TUBB2A, ALPP, TP53, ADAM19, ADCY8, SEMA5A, LUZP1, MYBBP1A, FBN2, MMP3, SCEL, RTN2, GALNTL6, TMEM268, NKX2-4, NHS, CREBBP, USP29, MGST2, ZIC4, NYAP2, ABCG2, NOC4L, PCDH15, CEP128, CWH43, NR0B1, CNTNAP3B, COL6A6, GBP7, VWA7, ACTR5, CNTNAP5, FMR1, OR6C75, CSMD2, CATSPERD, KCNA1, SH3KBP1, HCN3, DRD3, SYCP2L, POLD1, KIF7, NRXN2, AHDC1, ATP6V1E2, TRHDE, ZSCAN5A, ESPN, NPIPB15, SDK1, RET, PRTG, OR8A1, PHEX, KIF27, HERC2, UTP6, TRIM26, SYT8, FNDC3B, RERGL, RPS6KA1, CACNA1D, LRRC43, SLC9A2, C8orf34, MXRA5, KCNA2, ATPAF1, CHCT1, RTL5, PAPOLA, SAP130, ATF7IP2, PKNOX2, IL17RA, GRIK4, SLC12A8, ZNF362, CRACDL, TSBP1, MUC5B, MKNK2, FCGBP, CCDC180, RGPD4, SIRT2, GAB1, NPL, ZNF449, UTP18, SLC22A15, ALPK2, MAFK, USP45, ERC2, AMER2, LMAN1L, COL6A2, PCDHA2, OR4C3, KCNH8, MEGF9, TDG, CELA2B, RNFT2, CCAR1, NLRP7, PSMD2, TMEM132E, SLCO1B1, ZMYM3, SASH3, IHH, QKI, CTNNA2, SBNO1, GCFC2, SAFB, ASH1L, NBPF26, CFAP99, DOK2, LIN28B, LALBA, TAOK2, MBTPS2, MAMLD1, PIP5K1C, SLC25A3, SPIRE1, OR4X1, PADI1, MAN2B1, NFKBIE, TAOK1, GOLGA6L22, FBXO21, CCDC7, ATRX, CNTN4, ANO3, MASP1, CAD, ABCB11, ZCCHC12, VAV1, SLC27A4, GALNT13, SYNCRIP, KIFBP, TNR, PPP2R2C, C8orf48, EXOG, LCP1, SRRM1, DAB2IP, VRK3, NR1H3, STAB2, PDE2A, AGXT, WIZ, GBE1, TRMT61A, ZAN, NCAM1, ALDH6A1, STXBP5, CHD6, TCF24, CWF19L2, ARRDC1, PIKFYVE, SYTL1, SEC16A, PCDH11X, MUC16, USP48, OR2L8, MAB21L4, KCNG1, ERBIN, APPBP2, DCSTAMP, FAM135B, PLA2G2F, HACE1, IPO13, PRPF40B, FCER1A, AKAP4, FOXJ2, CCL25, PRMT2IP, OR4B1, UNC5D, RIF1, ABLIM1, AACS, TNFAIP6, FANCB, LIPI, NBPF6, NPIPA1, CCDC181, COL25A1, RAP1GAP, PITPNC1, PLA2G4A, GZMH, ANKRD31, SLC5A5, ITPR3, PCNX2, MVB12A, ZC3H13, KDM7A, ACSL6, LRP1B, HAMP, PTPN13, ZNF468, AQP12B, NCKAP5L, HHAT, H2BW1, LRP1, SLC9A4, TBCK, RELN, FUT6, TMEM47, CAMK2G, UBQLN2, AHCY, CBL, EEIG1, RPS6KA2, NAP1L3, ANKAR, TRIM49C, MORF4L2, OPHN1, SEC61A2, OR5A1, TPSAB1, DOCK9, SASH1, TBX18, PLXNA2, ZMIZ1, WDFY3, KRTAP9-7, IL10RA, ZNF536, EPHA3, ABCB1, WDR45, TENM2, CEP85L, PPP1R18, COL1A2, GPSM1, ULK2, DRD5, SNAP91, RORB, NECTIN3, EFHC2, TNFAIP3, TPTE2, DRD1, TMPRSS9, PEG3, CBY2, KIF5A, SEMA5B, LILRB3, TOM1, RIPPLY1, NOS3, HHLA1, MYH10, ADAP1, MACO1, DYNC2H1, FOXK1, CCL1, ACTA1, NKAIN2, ZC3H12B, SLC19A2, CCNG2, KCNAB1, TENM1, TUBGCP3, GRIPAP1, PGK1, SLITRK2, ARID4A, STAT5B, KIAA0319, ALDH5A1, VIT, LY9, CGB5, TMEM145, PLXNA3, PCDHB9, KCNH7, SURF2, BCOR, FDFT1, IL36G, ARFGEF1, KRT86, KRT82, TEP1, FMN2, OR2M3, KCNC2, OR2C3, ARHGEF4, HTR1D, TCAF2, HPX, PCDHB13, CCDC150, GDAP1L1, LRCH3, ZFP92, TPSB2, FGD5, RMI1, HSPB8, PTP4A1, RTN4, COL4A4, ZSCAN18, ZNF585B, HUWE1, CPNE8, ITGA8, GATA2, DNA2, SLC35F3, OR51E1, GPR161, DST, SLCO4A1, CD276, FGL2, ECT2, MAP3K15, OR5AC2, LILRA2, OBSCN, ZNF34, PCDHA10, EDEM3, A2ML1, MFRP, KLHL1, PRSS56, FAM171B, LAMP2, LONRF3, JMJD1C, EML6, ARX, SI, CNGA3, NOL11, OR2M2, HTR4, ADAMTS20, COL9A1, HOXA3, RYR2, HPS6, MAST4, TRAPPC12, KIAA2013, GLB1L2, PHF13, SNIP1, MUC19, SEPHS1, AMER1, LRTM3, PHF8, GRAMD1C, PLXNB2, SP110, PEX11G, TTLL10, SLC9C2, C5orf22, COL22A1, PSMF1, ROPN1L, SLC25A31, CA10, CCDC102B, HP1BP3, ALPK1, PDE4DIP, VPS16, FAM9A, VCX3A, ADGRA2, AKAP13, GGT5, TBC1D8B, NPIPB5, LCORL, GDNF, KCTD15, TLK1, PRR23B, ATP2B2, LYST, USP32, COL27A1, ATOSA, ITGA4, CHST15, OPN1LW, STK16, SYNE1, FOXD3, ATG2A

Column: mmc4.xlsx-T5-Gene_refGene
Caption: Patient SCLC 1 Annotated Mutations by Sample
Genes (918): F13A1, NCAM1, NLRP5, NLRP7, PRR23B, HDAC6, FLNC, POLD1, DCANP1, MUC12, TBCK, MUC16, GOLGA8H, HIVEP2, ZAN, EDA2R, KAZN, NPC1L1, PIP5K1C, SBNO1, MYBPC3, OR14C36, WT1, SLC22A23, SMPD4, GRAMD1C, TIMCC, DYSF, TYW1B, PANX1, PBOV1, ZNF362, CCDC47, APOB, UBXN7, ZBTB20, COL6A2, ALPK1, SDK1, KIAA1549L, RPS6KA2, SIGLEC5, KDM4D, LY9, ITGA4, SLC22A15, SEC61A2, TARS1, PKHD1, OR2M7, MYH11, STXBP5, TTK, GLB1L2, DCAF8L1, DCAF8, HCN3, MCF2, KIF21B, TASL, EGFLAM, ZNF521, SLCO1B1, BNC2, COL6A5, TMEM132D, ZNF585B, RTN4, RLF, MEFV, ARID4A, ZNF536, AHCY, DEFB131A, MAN2B1, HNRNPL, CAD, CEP85L, STAG2, MYH10, CYP11B2, CSH1, COL9A1, MAGI2, F13B, CA10, L1CAM, HPS3, GDA, LGALS9C, RERGL, PKNOX2, LUZP1, ATG2A, LHCGR, AKR1C4, PAPPA2, WDR45, MXRA5, OPN1LW, VIT, CAPN15, KCNA1, SEMA5B, NLRP6, SYT8, CELA2B, TCAF2, MASP1, KIF26A, TBX18, ME1, SART1, ATPAF1, CCDC7, ARHGEF9, ZFPM2, H4C12, WIZ, WLS, OR51E1, OR4D10, FOXN4, STAT5B, EMSY, TPTE2, NECTIN3, ZMYND8, NUP85, NYAP2, MTMR1, MACROH2A1, PLXNA4, BRINP3, AMER1, ZMYND11, OR2C3, FLT3, CATSPER1, KIF7, ATL2, FAM9A, NR1H3, GCFC2, PLXNA3, SLC39A8, CPNE8, SPATA2L, HEPHL1, FUNDC2, ALDH5A1, SLC2A3, DCSTAMP, ZFP92, ZNF418, PCDHB10, SURF2, UBE2D1, DAGLA, FGD1, LRTM3, CEP128, MAP3K15, IGSF3, METTL13, VAV1, KIRREL2, KALRN, PCDH12, SHROOM4, KSR1, KIRREL3, IL36G, LCP1, NHSL2, SYTL1, CCL1, UTP6, TENT4A, OPRPN, USH2A, PRR12, VEPH1, MFRP, ABCB11, MED12L, FAM133A, NKAIN2, TRO, TMEM145, OBSCN, SLC5A5, OR8A1, FBXO5, ATP13A1, CDK5RAP1, SLITRK2, GOLGA6L2, SLC24A4, SP110, TRPV5, PARP4, TCF4, HAND2, ITGA8, MYH8, HPX, ANKRD36C, TAOK2, TSBP1, TMEM268, WDR13, GUCA1C, ADGRD1, PARPBP, CWH43, ATN1, ADGRV1, TCF24, DNAJB6, GPC5, TAOK1, OPRM1, CFAP61, NEB, PSG8, RORB, ERC2, ZPLD1, CCDC150, ZIC4, ARRDC1, DNAAF11, NRAP, RIF1, FCRLA, XIAP, TTN, ZSCAN5A, FLG, TRDMT1, DRD1, CHST10, EEF1A1, TENM1, NAGK, TEX15, NPIPB9, ASH1L, ABLIM2, OR4C3, GAREM2, SENP1, VIPAS39, COL27A1, KLHL1, PTK6, TRPM2, CGREF1, SLC8A3, LRRK2, CNGA3, SAP130, TRIM49C, IGSF21, LIPI, ATOSA, MAGI1, EML6, MUC5B, TTLL10, TPSG1, CSF2RB, TECRL, TMEM215, HSP90AA1, SAMHD1, GLT6D1, PTGER3, OR5AC2, HGFAC, DPEP3, TOM1, SORBS1, TFPT, NPL, FLRT2, SALL3, COL1A2, HTR4, POP1, OR6C75, CNTNAP5, PDE4A, ADCY4, RGN, FGF6, DSC3, FMN2, ASIC5, RTL5, ATP6V1E2, AQR, SASH3, ARHGAP40, OR2L8, PCDHA4, MMP3, TSGA10, NTRK2, CACNA1H, RPS6KA4, SLC6A19, NOS1, LMAN1L, SDR16C5, RELN, WDR27, SPEF2, TRMT2B, OPHN1, FMR1, KHDC1, USP8, A2ML1, KIF27, AGXT, GZMH, PDK1, DNAH8, SLC35F3, PCDHB9, CDH9, TAAR2, M1AP, SI, ARFGEF1, SIRPG, CBY2, LOXHD1, PHEX, SSBP2, FGL2, FOXK1, ARHGAP32, PSAP, SGSM2, KCNG1, ARHGAP42, FSIP2, PRKD1, GIMAP4, SAMD9, MRGPRE, DYNC2H1, TUBB2A, TRMT61A, PPP2R2C, TTBK2, IHH, SASH1, LIN28B, HOXB1, UNC79, UBQLN2, ZNF341, CCDC181, OR13C8, SPATA31A6, SALL1, GLP2R, BRCA2, NCKAP5L, EXT2, SLCO1A2, LINGO2, IPO13, MAGI3, USP45, GRIK3, DMGDH, KCNH8, MAGEH1, CIT, LILRA2, NOL11, SAMD3, VRK3, MED12, ACIN1, MAFK, CNGA1, GBE1, KIFAP3, NFKBIE, NLRP2, SPIRE1, UGT2A3, ZMYM3, DYNC1I1, KY, LYLDT1, SLC19A2, ASNS, NR0B1, EMILIN2, GSTA2, SNTG2, CORIN, ADAM18, SAFB, MAGEE2, RIMS4, H2BW1, EPHA7, DST, C6, LRPPRC, PKD1L3, DYRK3, LYST, SLC7A3, MAST4, MASTL, TNFAIP6, TNIK, FGGY, KIAA2013, DDX28, ANK2, ZIC2, STK10, ANKAR, GNAO1, HRK, CD19, ZC3H13, TMEM200A, GPRC6A, ZNF347, ROPN1L, MVB12A, PRDM14, OPCML, KRT86, SH3KBP1, BCOR, OR5A1, DYNC1H1, TWNK, LRP1, ATP8B4, MAMLD1, PNMA2, CD276, PRMT2IP, MAGED1, ADAMTS19, APPBP2, PRPF40B, CGB5, TSPAN12, NHS, PABPC3, THOP1, OTOF, SLCO2B1, ALDH6A1, FBXO40, GRIK4, ZFR2, NEFM, HHAT, SLCO5A1, HTR1D, NETO1, ATP6V1G3, B3GALT5, ADI1, ZNF331, ABLIM1, HCRTR1, FRMPD1, MAP3K7CL, GALNTL6, CRYGB, SPTA1, NPIPA1, KCNH5, KIF5A, MUC17, LTBP4, NDUFS2, VCX3A, EPHA3, TRAM1, GABRE, CARM1, PTP4A1, RAP1GAP, PGK1, FOXD3, HACE1, BPIFB4, OR4X1, GPSM1, LALBA, FARS2, SNAP91, C8orf48, ERC1, LRP1B, VASH2, KRTAP9-7, PDCD4, LILRB3, EFCAB8, PITPNC1, TBC1D8B, PDE2A, LRRC4, SLC4A4, SLC9A2, CNBD2, DOK2, OR2M3, HSP90B1, GYG2, DNA2, DOCK9, PLXNA2, PCDHA2, MACO1, GDAP2, VWA7, RNF212B, DENND2A, ARX, UNC5D, CBL, CTNNA2, TUBGCP3, ZNF470, CDH23, ZCCHC12, OPRD1, IWS1, FNDC5, ZNF317, HOXB8, LONRF3, JMJD1C, ARHGAP18, DRD5, CCNG2, KRTAP23-1, SLC9C2, PCDHB15, TRH, RIPPLY1, CNTNAP3B, AKAP4, ZMIZ1, COL4A5, RAB4B, GAB1, SEMA4C, TNN, NBPF6, SDK2, SPATA16, SPATA31D1, PCDHGA3, ERBIN, GBP7, ARMC8, UTP18, NAP1L3, KIAA0319, GRIA2, BBS7, NKX2-4, TNR, TOX2, AKT1S1, GATA2, SYTL3, DGKG, PKD1L2, TRHDE, CCDC180, KRT82, NFASC, IL1RAPL1, NOC4L, PEG3, KIAA1755, ADGRA2, RNASET2, ULK2, GPR161, R3HDML, SYNCRIP, ANKK1, SLC25A3, MAGEC1, TCEAL6, CHCT1, USP32, DOP1B, ANKRD31, DAAM1, SLC25A31, SLC30A5, ARHGAP20, TPSAB1, SLC23A2, PDE8B, AHNAK, NLRP8, CATSPERD, SYNE3, HHLA1, MGST2, FBXO21, IL17RA, KCNA2, AQP12B, FCGBP, TRAPPC12, AGRN, CEP43, MPO, TMEM47, DMD, NPIPB15, NKX6-1, OR2M2, LIPM, PIKFYVE, PCDHB13, SYCP2L, PLA2G2F, CDH16, VPS16, SUSD3, FANCB, HUWE1, ANO7, ECT2, TTC7A, HYDIN, LCN1, PTPRO, FAM171B, LRFN5, ATRX, KDM7A, PRTG, ACTR5, TLR7, BHLHE41, ACSL6, TRIM2, NPAP1, CFAP99, AHNAK2, LAMP2, WDFY3, ALPK2, SLC46A3, PRB3, RPS6KA1, ST6GALNAC5, PLA2G4A, UFD1, ANKRD6, DNAH14, MOCS1, ANK1, DAB2IP, PCDHA10, SLC35D3, MTCL3, CD99L2, ADAMTS16, CMYA5, SRD5A3, PTPN13, SYMPK, GAL3ST3, HP1BP3, FBN2, SLC9A4, MDGA2, ABCB1, ATF7IP2, GDNF, GTF2IRD1, TP53, GPATCH2, SUPT6H, HOXA3, TPBGL, PEX11G, SPATA22, USP48, KCNH7, ILRUN, CACNA1F, RET, SPIN2B, PLXNB2, DDX11, TOX3, RMI1, TMPRSS9, SCEL, APLNR, NXPE4, CCAR1, SLC27A4, GPR55, TRAK1, PRSS23, ANO3, SYNE1, ADAM19, PCDH11X, CCDC102B, SIM2, GLS, OR1G1, GRIPAP1, ADAMTS20, YAF2, ZNF449, COL22A1, ACTA1, RALGAPA2, IFI30, PXDNL, OR5M8, C8orf34, COL21A1, CAMK2G, CXCL5, PTPRZ1, AAK1, ACAD11, OR6Q1, COL6A6, HTR3A, TMEM132E, FAM186A, ASB18, MKNK2, TNFAIP3, CCDC136, EMD, RYR2, ADCY3, SEC16A, MOG, SLCO4A1, CST9, ZNF34, INTS6L, ZNF382, KIFBP, PNPLA6, C5orf22, USP29, TTLL11, MORF4L2, ZDBF2, GDAP1L1, AKAP13, CREBBP, CACNA1D, LHX6, ANKRD60, AACS, CSMD2, FAM135B, NRXN2, NUTM2G, SEC14L2, HAMP, KCNAB1, SPATA33, DRD3, TAF1, IL10RA, ADAP1, STAT1, FLNA, FGB, TCN1, STK16, CSMD1, NEXMIF, STAB2, ZC3H12B, CACNA1E, SCN1A, NRXN3, CHD6, FRG2, PPFIBP1, PNLDC1, CHEK2, ABCG2, DEFB118, LRBA, AMER2, MBTPS2, OTOGL, KAT6A, KIAA0825, RP1L1, QKI, OR4A15, TEP1, PDGFD, HSPB8, PAPOLA, PPARD, PCDHB4, CCL25, ACTN1, SNIP1, TMX3, NUTM2B, ECM2, KCNC2, COL25A1, ITIH6, RGPD4, TOP3B, PPP1R18, FBXO42, PSMF1, PADI1, OR1C1, DCAF4L2, LRCH3, SLC9A6, FMNL2, NECTIN1, MS4A4A, KCTD15, RNFT2, FCER1A, GPRC5C, ARMC6, CNTN4, EYA1, PAM, PEG10, NLRP3, ARHGAP36, PRSS56, ARHGEF4, ITPR3, ADCY8, PCDH15, DNMT3A, CES1, EEIG1, LCORL, SEMA5A, LYNX1, TMEM255A, NPY5R, NT5C1A, PKHD1L1, HCN1, NPIPB5, ABTB1, EDEM3, SEC16B, PHF8, ATP2B2, CSMD3, SLC16A12, FBLN2, FGD5, ABCA13, FUT6, PPP1R1A, COL4A4, SPATA18, TRIM26, MUC19, SUV39H1, F9, PREX1, CHIC2, MYBBP1A, NEUROD4, RIPPLY2, EFHC2, TENM2, TLK1, HPS6, CDH19, DIPK1C, FOXR2, GGT5, AHDC1, INSL3, PDE4DIP, ASPNAT, PHLDB3, CPS1, ZFYVE28, LGR5

Column: mmc4.xlsx-T6-Gene_refGene
Caption: Patient SCLC 1 Annotated Mutations by Sample
Genes (935): RPS6KA1, CACNA1E, LYST, CATSPERD, KIAA1549L, FAM171B, GLT6D1, ATRX, ADAM18, ADGRD1, MDGA2, PHF8, ZNF611, AHNAK, RAP1GAP, SLC23A2, OPHN1, MASP1, SYNE1, LIPI, PCDH12, FAM135B, SIM2, ARHGEF9, TAAR2, UNC79, ABCB1, KIF7, CCL25, KCNH5, MYH10, PRDM14, LUZP1, IL36G, SLC27A4, AKAP4, CAMK2G, NKX6-1, ANKRD36C, PRKD1, PKD1L2, PDK1, SLC9A6, BRCA2, CYBB, SLC9A4, AGXT, MED16, ZNF331, SLC24A4, NEB, PLD1, ITGB1BP1, ANO7, TENT4A, CCL1, KIF5A, GSTA2, TRMT2B, KRT82, FAM9A, PSMF1, CEP43, LCN1, LONRF3, CSMD3, SLC30A5, QKI, FLNC, OVOL1, FCRLA, RIF1, SEMA5A, CACNA1H, PAX6, CD276, CES1, METTL13, GPRC6A, CDK5RAP3, NOS1, ZDBF2, KCNA1, POP1, TPBGL, IGSF3, ATP6V1E2, ZNF341, GPRC5C, MASTL, SLC5A5, OR2L8, TNFAIP3, NOC4L, ANO3, BPIFB4, TRH, C6, ACTN1, IFI30, LILRB3, COL22A1, MYBBP1A, AKAP13, ABCA13, ZAN, MUC16, ANKRD17, USH2A, PCDHB15, ADAP1, TASL, WT1, L1CAM, ABTB1, PKD1L3, LRP1B, SLC6A19, ULK2, SLC9A2, DNMT3A, GDAP2, GLS, FUT6, MST1, EDEM3, DGKG, ROS1, SYNE3, DCAF8, PRIMA1, HUWE1, C5orf22, CAMKK1, LIN28B, EFHC2, NDUFS2, GRIK4, FANCB, MKNK2, CCDC39, TUBB2A, PEG3, SPATA16, PROP1, PDCD4, TRAPPC12, LRPPRC, FRG2, PCDHB4, ADCY3, EMILIN2, SALL1, PCDHB9, CEP128, ALDH9A1, TECRL, SDK1, ACIN1, ZNF382, MAGEH1, KIAA0825, TMEM132D, ADAMTS20, SUPT6H, NRXN2, GPR161, OR4X1, RERGL, PCDHGA2, WDR45, TFPT, SMPD4, PTPRO, RTL5, EGFLAM, PDE2A, YAF2, AAK1, SEC16B, TSBP1, ASIC5, OR1C1, CD99L2, FGF6, COL21A1, CDK5RAP1, GTF2IRD1, PEG10, VASH2, TMEM145, ERBIN, TOP3B, HSPB8, TLK1, VIT, CAPN15, PLEKHG4B, DUSP2, WLS, GPATCH2, CTNNA2, RAB4B, IP6K1, OTOGL, LPIN1, TENM3, MUC5B, FUNDC2, DMGDH, WDFY3, CFAP99, CHIC2, NLRP5, CHD6, GLB1L2, SIPA1L1, TMEM200A, OR10A2, HTR2A, TMEM47, NLRP8, GAREM2, CXCL5, SPTA1, DAB2IP, EFCAB8, PHEX, ATG2A, RASGRP2, IHH, TAOK1, GAS1, CNTNAP5, DST, SHISA3, HDAC6, H2BW1, NLRP6, HPX, OR6C75, SASH1, PADI1, SLC2A3, NSD2, NRAP, RGPD4, EDA2R, RLF, VPS16, SPATA18, NLRP2, NKX2-4, ZNF347, MORF4L2, MTCL3, ZC3H12B, LGR5, COL25A1, PEX13, MUC17, SAFB, COL6A6, AHDC1, MBTPS2, TRPC4, MS4A4A, ZFPM2, MAGI3, WDR13, DENND2A, RELN, GBP7, LHCGR, FLG, ROPN1L, NOL11, ARMC8, DYNC1I1, GZMH, NETO1, ZNF34, C19orf67, TCAF2, PPP2R2C, LGMN, FCER1A, PXDNL, CHST15, TMPRSS11F, SLC4A3, BHLHE41, PBOV1, ANK2, ASPNAT, TMEM215, SLC7A3, LCP1, PCDHA10, CNNM4, RORB, ATPAF1, CPNE8, PPARD, ITPR3, TCN1, RBMXL1, NEK10, APOB, DAGLA, MTMR1, PEX11G, PIP4P2, FMN2, TTC7A, DNAH14, AHCY, CCDC7, KIR2DS4, NHSL2, CSPG4, PCDH18, NFASC, TCF24, ANKAR, PNMA2, PKHD1L1, ZNF536, OR51E1, EEF1A1, COL1A2, TDG, EMSY, SP110, ZNF317, SLC22A15, TBC1D8B, MAST4, DOK2, DMD, KIAA0319, GUCA1C, GLP2R, KIFAP3, SLCO5A1, DDX5, ZBTB20, RASA4B, PRR12, NT5C1A, SLC16A12, MED12L, APLNR, ATOSA, STK10, HP1BP3, IPO13, NKAIN2, NTRK2, SLC9C2, MRGPRE, KAT6A, KCNH8, DNAAF11, ARMC6, DDX11, NPC1L1, COL27A1, GRIK3, DNA2, ZC3H13, SAMHD1, IL1RAPL1, COL18A1, KIRREL3, PITPNC1, FRMPD1, ARX, OR2B11, ATF7IP2, SEMA4G, FLRT2, MAN2B1, RTL3, TMEM132E, A2ML1, PDE4A, ZNF362, GCFC2, ADCY4, NLRP3, ZSCAN5A, STAG2, CA13, TP53, PRRX1, PTEN, MEFV, TCEAL6, CNTN4, ACTA1, C8orf34, HHAT, COL4A5, FGD5, SHROOM4, EMD, SPATA2L, LMAN1L, SUV39H1, TSGA10, KDM7A, PDE8B, CCNG2, CCDC180, TRPV5, MAGEC1, MYBPC3, DELE1, KCNA2, ST6GALNAC5, SLC25A31, SSBP2, PABPC3, ST6GAL2, NEUROD4, JMJD1C, CBY2, ESPN, THOP1, PTGER3, RGN, RPSA, CCDC136, TNFAIP6, GRAMD1C, KIAA2013, KIRREL2, LILRA2, HCN1, ABCG2, RALGAPA2, ZNRF3, STAT1, TTK, NHS, KIFBP, PANK4, ERC1, COL4A4, SLC46A3, ASNS, GIMAP4, MAGI2, CHST10, RTN4, MOCS1, OR1G1, KIAA1755, KIF26A, STAB2, UNC5D, VIPAS39, CEP85L, PHLDB3, DAAM1, PCDHGA3, DNAJB6, ACAD11, DCANP1, OR4D10, TBCK, TRDMT1, TRAM1, BCOR, SALL3, F13A1, AMER2, AACS, FGL2, INTS6L, SLC39A8, SPATA31D1, SEC14L2, MYH8, COL6A2, GOLGA8H, ATL2, PPP1R18, PRSS56, TTBK2, SORBS1, NPL, CDH19, GDNF, TOM1, CDH22, DEFB118, KRT86, PCDH15, OR5M8, OR8A1, LYNX1, IL17RA, TEP1, UBQLN2, LRTM3, FBXO40, HPS6, AQP12B, ITGA4, OR5A1, ANKRD30B, ATP2B2, OR14C36, DCSTAMP, PRB3, FBN2, TFIP11, ALPK2, CWH43, NPIPB15, TBX18, KAZN, FLNA, TOX3, SLC44A2, CACNA1D, MGST2, ZMYND11, NPIPA1, ADI1, LTBP4, WIZ, OPRPN, MAGEE2, PAPPA2, R3HDML, ZFP92, USP48, FGGY, ZNF449, HOXA3, PIP5K1C, KLHL1, NLRP7, ZNF585B, CYBA, HGFAC, UBE2D1, PTK6, RP1L1, ADAM19, DRD3, MCF2, VWA7, FGD1, PSG8, ADGRA2, FCGBP, ARHGAP32, EML6, GAL3ST3, UNC13C, DEFB131A, DOCK9, ACTR5, CALR3, TNN, RIMS4, OR4A15, STXBP5, GDA, SH3KBP1, CORIN, ALPK1, CFAP61, TRIM26, PCDH11X, SLITRK2, CDH23, ZFYVE28, DCAF8L1, EXT2, PTPN13, HAMP, ZPLD1, RMI1, PARPBP, PCDH7, NPY5R, DRD5, RNF212B, ZMYND8, OR2M7, BICD2, FOXR2, ARHGEF4, OR5AC2, KRTAP23-1, CEACAM7, SLCO2B1, UTP6, GATA2, OPN1LW, MACROH2A1, DDX28, TPSAB1, SASH3, TRO, PRTG, NCKAP5L, OTOF, ILRUN, RPS6KA4, LRCH3, SPATA33, FGB, SNAP91, EPHA7, CNGA1, BRINP3, CCDC102B, PIKFYVE, CNBD2, SIGLEC5, MAP3K7CL, CRYGB, SAMD9, PTPRZ1, SLC8A3, ZMYM3, PREX1, CCAR1, KRTAP9-7, KY, GRIPAP1, AQR, OR2M3, CPS1, CREBBP, VCX3A, CDH9, SLC35D3, MAGED1, MAFK, F9, TNIK, SGSM2, POLD1, PRRC2B, HYDIN, TAOK2, KCNH7, ZMIZ1, CMYA5, XIAP, SEC61A2, PARP4, H4C12, HAND2, GNAO1, SLC4A4, GABRE, EEIG1, LOXHD1, PROKR2, APPBP2, OR2C3, KSR1, CNTNAP3B, TMPRSS9, GPC5, KALRN, MRPL10, RBAK, ECT2, UBXN7, LIPM, SNIP1, COL6A5, DYNC1H1, ARFGEF1, LONP1, TTN, PDE4DIP, IGSF21, SPIRE1, NEXMIF, SART1, GPSM1, KIF21B, SNTG2, TIMCC, PLXNA2, HCN3, SURF2, TENM2, LINGO2, TSPAN12, SDK2, HCRTR1, TCF15, TRIM49C, AKT1S1, GBE1, TEX50, FARS2, FGD6, SBNO1, MUC19, TAF1, FNDC5, ACSL6, USP29, PLA2G4A, PNPLA5, ARRDC1, ZCCHC12, USP45, ARID4A, SEC16A, ATP6V1G3, FOXD3, SRD5A3, TYW1B, ZNF470, F13B, SYNCRIP, LALBA, ITIH6, ARHGAP40, DCAF4L2, SYMPK, DRD1, PRPF40B, TWNK, FAM186A, INSL3, TARS1, HSP90B1, OR11L1, SCEL, CRNN, AMER1, KCNAB1, TMEM268, ADGB, TNR, TPSG1, FBLN2, MBD5, DNAH8, PCBP3, SPATA22, CARM1, LRP1, LRBA, OR6Q1, NRXN3, ZFR2, GAB1, SLCO4A1, GPR55, GYG2, CAD, KCNC2, HOXB1, PKNOX2, CDH16, CYP11B2, VAV1, MAGI1, VPS8, TPSB2, ANKRD31, PLXNB2, UHRF1, ASB18, LHX6, LCORL, SUSD3, COL9A1, SPIN2B, SENP1, CGB5, ANKRD60, TTLL10, B3GALT5, TOX2, ZSCAN18, PRRT4, CSH1, ABLIM2, UGT2A3, ANKRD6, SIRPG, AGRN, DYSF, FAM133A, MACO1, CNGA3, OBSCN, CHCT1, MVB12A, CCDC47, FMR1, SLC25A3, CELA2B, CD19, MACF1, CIT, NPAP1, RNASET2, NECTIN3, OR2M2, DSC3, CGREF1, ZIC4, NFKBIE, SLCO1B1, LARGE1, MALRD1, ALDH6A1, TMEM255A, ZIC2, MAMLD1, HPS1, KCNG1, SPEF2, RIPPLY1, FLT3, ZNF446, MED12, KHDC1, BNC2, PKHD1, GOLGA6L2, RET, AHNAK2, HSP90AA1, MXRA5, RAVER1, FOXK1, FBXO42, OR4C3, HOXB8, ABCB11, TRPM2, FBXO21, PLXNA3, NBPF6, ADGRV1, RYR2, HECA, STAT5B, DPEP3, PRMT2IP, MPO, ERC2, ECM2, GALNTL6, ALDH5A1, DIPK1C, NAGK, RIPPLY2, LRRC4, HPS3, NPIPB9, PAPOLA, ADAMTS19, MDN1, KDM4D, GGNBP2, C8orf48, PLXNA4, LRFN5, ITGA8, MOG, ECSCR, MAP3K15, AKR1C4, GGT1, PRR23B, LYLDT1, ATP8B4, LAMP2, SLC9A3, RPGR, TPTE2, PLA2G2F, SEMA4C, EPHA3, TCF4, TENM1, PCDHA2, CA10, USP32, OR52B6, SYT8, SI, ATP13A1, HHLA1, PCDHA4, GIPC2, OR13C8, PGK1, DOP1B, FSIP2, SYCP2L, CATSPER1, PCDHB13, PPP1R1A, LY9, IWS1, FOXD4L6, GRIA2, BBS7, PCDHB10, NUTM2B, TRHDE, SAP130, CACNA1F, HTR4, HIVEP2, PTP4A1, NR0B1, ME1, NYAP2, UNC13B, ZNF521, CCDC150, LRRK2, CCDC181, TLR7

Column: mmc4.xlsx-T7-Gene_refGene
Caption: Patient SCLC 1 Annotated Mutations by Sample
Genes (966): TCF24, EPHA3, FUT6, CSH1, DCAF8, PCDH11X, MOCS1, CGREF1, MUC16, AKAP4, TAOK2, PSG8, UTP14A, OR4A15, ZC3H12B, GPSM1, ITGA4, ZNF341, LRP1, R3HDML, VCX3A, LRCH3, ACIN1, MAGEC1, PAM, GLP2R, PKHD1L1, KHDRBS1, ALDH5A1, SPATA31A1, SP110, MASTL, OR1S2, FOXR1, DNAAF11, ADCY4, TDG, SAP130, ATP6V1G3, WT1, QKI, CNTNAP5, SGSM2, CYP11B2, MACROH2A1, MTCL3, ATP6V1E2, RTN4, DIPK1C, RET, KIF26A, SHISA3, RNASET2, GTF2IRD1, TNIK, HOXC4, CEP43, MUC12, TTLL10, CWH43, RPS6KA1, INSL3, TMEM215, MAST4, ERC1, ANK2, PARPBP, NPY5R, ABLIM2, HHLA1, PTPN13, STAB2, NPL, MTMR1, GPC5, UNC13B, USP32, TRIM2, SPATA22, RTL5, CCAR1, TPSG1, MAGEE2, ARRDC1, PAPPA2, RPS6KA4, CBY2, SASH1, SEMA4C, OR11L1, SPEF2, RTL3, PADI1, APOB, PRRT4, PCDHGA3, DENND2A, KIF7, TWNK, PDE4A, CACNA1H, ZNF611, TCEAL6, ADCY3, BRCA2, SLC4A4, SAMHD1, OR13C8, DRD3, SLC25A3, FGL2, KRT82, PRR12, SLCO2B1, GDNF, MALRD1, SLC23A2, PEX6, ITGA8, TBC1D8B, RIPPLY2, DSC3, XIAP, MAGED1, DPEP3, ANKRD60, RBCK1, AAK1, IL17RA, GSTA2, KIAA0319, ACAD11, KY, CCL1, NECTIN1, CAMKK1, AGRN, SLITRK2, STAT1, EDA2R, STAT5A, KIR2DS4, ARHGAP36, CES1, PEG10, EDEM3, COL22A1, TRAM1, ECSCR, TRAPPC12, APPBP2, BRINP3, TPSAB1, RP1L1, TTBK2, MMP3, VAV1, LRRK2, GABRE, PCDHA10, PTP4A1, DAAM1, PITPNC1, ATOSA, CCDC88A, CFAP61, LMAN1L, IL36G, ZIC4, ARHGEF4, AKR1C4, SLC22A15, SORBS1, GOLGA6B, M1AP, DST, SEC16B, PKD1L2, SCEL, USP48, MYH8, THBD, ATF7IP2, PTRH1, DRD1, LY9, OPHN1, MED12, NLRP2, CARM1, SAFB, EEF1A1, SUV39H1, DCAF4L2, CCDC7, GDAP2, MACO1, ZSCAN18, IHH, LGMN, PBOV1, SH3KBP1, ATL2, DOCK9, NDUFS2, CREBBP, CEP128, MKNK2, NT5C1A, CBL, PCDH18, GYG2, NPIPB9, TRDMT1, SLC16A12, ATP13A1, PARP14, TLR7, FBXO42, DNAH14, CHCT1, TBX18, TP53, PLXNB2, TSBP1, SYNE3, TRO, NSD2, C8orf48, TPSB2, SLC35D3, SYNE1, OR6C75, PEX13, RALGAPA2, AGXT, GLB1L2, CHST10, PDGFD, JMJD1C, UHRF1, LCP1, TEX15, TSPAN12, PLXNA2, HCN1, SLC30A5, SLC4A3, NFKBIE, NEK10, NOL11, NOC4L, GZMH, LRRC4, PKNOX2, MAFK, CRNN, ALPK2, ARX, PRB3, CDH19, DMD, WDR13, NPIPB15, NPIPA1, PTEN, FAM186A, SLCO4A1, SPATA18, TOX2, KAZN, F13B, OR1G1, ADAMTS19, ECT2, LCN6, NKX2-4, PCDHA4, ACSL6, MAGI1, TAB2, OR4D10, HP1BP3, COL1A2, ADAMTS20, FGD5, PARP4, SART1, LRTM3, OPRM1, DEFB131A, FUNDC2, LYNX1, TUBB2A, GALNTL6, ANO7, TRHDE, CELA2B, ZFP92, GNAO1, MED12L, HGFAC, ESPN, NPIPB5, GPR161, BPIFB4, GATA2, GOLGA6L2, UNC79, SLC46A3, TRMT2B, ANKRD36C, OR14C36, MBD5, PLA2G2F, ZFPM2, HIVEP2, RBAK, ST6GALNAC5, FAM133A, ANKAR, BBS7, FCGBP, MYH10, NCKAP5L, CCDC150, DPY19L1, AMER1, NLRP5, SLC2A3, SLC9A4, ASNS, MAMLD1, NHS, SYMPK, HYDIN, PHF8, ZNF521, PDE4DIP, TEP1, PRSS56, PCDH7, FRMPD1, HDAC6, HOXA3, NPAP1, FLG, IGSF21, ZNF347, ATP2B2, FCER1A, CD276, PEG3, OR4X1, TENM1, SLC9A2, PXDNL, CTNNA2, ASPNAT, TMEM200A, OTOF, TMEM132D, NLRP3, DEFB118, ADAP1, ZNF470, SLC24A4, ITPR3, NLRP6, ANO3, FOXD4L6, ZMYM3, ANKK1, PIKFYVE, FARS2, DCANP1, LARGE1, CA10, TLK1, TECRL, SLCO1B1, LONRF3, NPC1L1, HAMP, AMER2, PANX1, FOXK1, DYNC2H1, GPATCH2, ZPLD1, MUC17, AQR, AHNAK2, KIAA0825, RPS6KA2, TCAF2, TOM1, PRMT2IP, CSMD3, STAT5B, IFI30, SLC9A3, MAGI2, SLC44A2, NLRP7, VPS16, NR0B1, TASL, SAMD9, KRTAP9-7, FOXR2, GRAMD1C, KCNH5, H4C12, NLRP8, AHNAK, ARMC6, LINGO2, MYBBP1A, ZNF536, DMGDH, KDM4D, TYW1B, NETO1, ECM2, THOP1, KSR1, NRXN2, CPNE8, FGGY, FMN2, TAF1, ABCG2, PCDHB9, SUSD3, NRAP, COL6A6, CACNA1D, CCDC47, SLC9A6, ZNF34, OTOGL, TENM2, MXRA5, FBLN2, CAPN15, MASP1, PPP1R1A, PTPRO, EMILIN2, SHROOM4, F9, PTGER3, ASB18, KCNH7, HSPB8, CSMD2, SUPT6H, ILRUN, ROPN1L, IPO13, ALDH9A1, C5orf22, NEK5, TEX50, PRDM14, SBNO1, ACTR5, PDK1, RAP1GAP, RMI1, STXBP5, OPRPN, EGFLAM, ATPAF1, KIF21B, AACS, ZIC2, PRPF40B, CDK5RAP3, SLC7A3, OR1C1, COL25A1, OR5A1, UBQLN2, ADGRV1, ADGRD1, AQP12B, ME1, OR2M7, ZNF382, DNA2, CDH9, MS4A4A, TTLL11, COL9A1, CHIC2, PKD1L3, TMEM145, PRSS23, SURF2, NFASC, NKX6-1, ADCY8, OR2L8, TAOK1, LOXHD1, GAL3ST3, ATRX, ARHGAP32, PAPOLA, DRD5, ACTN1, KCNA1, ZMYND11, CDH23, LRBA, TENM3, ASIC5, SYT8, CCNG2, GCFC2, CACNA1E, NEB, COL27A1, UGT2A3, PKHD1, DAB2IP, FLNC, IL10RA, NAGK, TOP3B, PLA2G4A, EXT2, SNAP91, KCNAB1, ZNRF3, KIAA2013, PLXNA3, MORF4L2, DOP1B, LYST, ZNF585B, LONP1, NEUROD4, PLEKHG3, CGB5, ABTB1, GRIA2, MPO, A2ML1, PCDH15, FGD1, MVB12A, ADAM19, MUC19, CDH16, BCOR, LYLDT1, FBXO40, GLS, SMPD4, DNAJB6, PEX11G, PTPRZ1, BNC2, UTP6, SPATA2L, TPBGL, GPRC6A, IGSF3, PRRC2B, PANK4, ROR2, DNAH8, KCNH8, OTUD1, TCHH, ZMIZ1, TAAR2, NXPE4, BHLHE41, INTS6L, WDFY3, ANKRD6, CORIN, OR2M2, TRPM2, PCDHB4, KIF27, PCDHB15, ZDBF2, PCDH12, COL4A5, CACNA1F, PDCD4, CDK5RAP1, MFRP, GLT6D1, CCDC180, UNC5D, GBP7, ATP8B4, TCN1, DYSF, CPS1, ADGRA2, FMR1, F13A1, OR2M3, TRH, PABPC3, CNTN4, TENT4A, PREX1, CCDC136, CSMD1, CEP85L, CCDC39, RASGRP2, KDM7A, TTK, PGK1, EEIG1, DGKG, FAM171B, LENG8, CATSPER1, OPCML, NRXN3, EML6, PRTG, CNGA3, EPHA7, PIP4P2, TRPV5, RELN, SEC61A2, TNN, SYCP2L, HPS3, STK16, FRG2, SSBP2, LIPI, SI, HUWE1, HSP90B1, EMSY, KIF11, SPTA1, FANCB, WDR45, MAN2B1, DDX28, GBE1, ALPK1, HPX, POLD1, RLF, LHCGR, TMEM268, KCNA2, DAGLA, OR8A1, VASH2, CCDC102B, GDA, ABCA13, SLC25A31, LAMP2, HAND2, CXCL5, NYAP2, SLC35F3, MAP3K15, DYNC1I1, DYNC1H1, CEACAM7, KIAA1755, APLNR, WDR27, ZBTB20, FAM135B, TNFAIP3, HEPHL1, SYTL1, HOXB8, FSIP2, OPN1LW, SYNCRIP, VIT, SPATA16, LRP1B, DOK2, KCNC2, FLRT2, SALL3, NEXMIF, DCAF8L1, MGST2, L1CAM, TCF15, CALR3, PCDHB10, ARHGAP40, PLD1, SASH3, TMEM255A, CMYA5, CATSPERD, OR10A2, RNF212B, CCDC181, NBPF6, ZSCAN5A, NBPF26, RIPPLY1, FGF6, USP45, KCNG1, TMPRSS11F, TOX3, CRYGB, SLC6A19, TTC7A, ULK2, PLXNA4, MCF2, NR1H3, CYBA, PTK6, CNBD2, RIMS4, COL21A1, TSGA10, STAG2, PDE8B, SDK2, SNIP1, USP29, PIP5K1C, TMEM47, ZAN, WIZ, SLC39A8, TPTE2, LUZP1, PNPLA5, PRKD1, SLC5A5, SPIN2B, LHX6, MAGEH1, OR51E1, POP1, GPR55, ANKRD30B, TNFAIP6, ABCB1, ARHGEF9, PRIMA1, SEMA5A, NOS1, APOL4, SPATA31D1, COL18A1, B4GALT2, NECTIN3, FCRLA, MUC5B, RAB4B, NCAM1, VWA7, LIPM, GAS1, GIPC2, TMEM132E, KIFAP3, ZNF331, FBXO5, ARHGAP42, HES2, FBN2, ZC3H13, RERGL, ADI1, HTR3A, COL6A5, SIM2, SIRPG, KIRREL2, CFAP99, TIMCC, SPATA33, PRRX1, FLT3, TRIM26, DDX11, EFHC2, SEC14L2, KRTAP23-1, AHCY, OVOL1, C6, MDGA2, ERC2, FBXO21, C8orf34, SLC9C2, CAMK2G, UBXN7, TMPRSS9, ZCCHC12, HTR4, MAP3K7CL, ANKRD31, OR2C3, CCL25, NUTM2B, B3GALT5, GOLGA6L4, KRT86, DDX5, HACE1, EMD, ZMYND8, EFCAB8, CA13, NKAIN2, ZFR2, CIT, PRR23B, ABCB11, ZNF317, TBCK, PHLDB3, MAGI3, PPP1R18, LCORL, KNL1, KLHL1, SDK1, GIMAP4, TNR, FAM9A, KIFBP, ARFGEF1, SNTG2, GAREM2, SLC8A3, SRD5A3, RIF1, CD99L2, CAD, SLC27A4, GRIK3, LGR5, ZNF449, NHSL2, OR5AC2, PPARD, AHDC1, NTRK2, PCBP3, PNMA2, OBSCN, HCN3, ARID4A, FOXD3, LILRA2, WLS, CNNM4, GPRC5C, TCF4, MRPL10, KHDC1, FAM81B, RYR2, VIPAS39, SLCO5A1, COL4A4, HPS6, KIRREL3, HCRTR1, LTBP4, LIN28B, GOLGA8H, FNDC5, MACF1, CHD6, PCDHB13, GUCA1C, LALBA, LRPPRC, HTR1D, ZFYVE28, IWS1, SALL1, PSMF1, ARMC8, TARS1, HOXB1, ATG2A, RGPD4, PCDHB3, MRGPRE, LRFN5, DNMT3A, LPIN1, OR6Q1, GRIK4, MBTPS2, CNTNAP3B, KALRN, AKAP13, ACTA1, RORB, RGN, CD19, IL1RAPL1, PCDHA2, ZNF362, PDZD2, SEC16A, PDE2A, SLC19A2, METTL13, USH2A, STK10, KIF5A, HSP90AA1, HHAT, DACT2, FLNA, AKT1S1, SPATA31C2, YAF2, SPIRE1, OR5M8, MOG, FGB, SPATA13, ALDH6A1, TRIM49C, SIGLEC5, CNGA1, UBE2D1, KAT6A, KIAA1549L, ERBIN, DCSTAMP, H2BW1, ITIH6, GAB1, PHEX, COL6A2, PPP2R2C, GRIPAP1, TAPBPL, MYBPC3, TTN, TFPT, SENP1, ADAM18, CENPB
